Gene lists read by software from the paper's tables and supplementary files (Rummagene). Names were converted to human gene symbols, whatever the organism studied; row order is not kept.

Genes (71): SLU7 PRPF3 PUF60 LSM7 UTS2B SMNDC1 DHX15 PRPF31 SRSF4 SNRPD3 U2AF2 SF3B3 CDC5L SNRPE DDX46 RBM17 LSM3 PTBP2 XAB2 SNRPG DHX16 PRPF38A SF3B1 DDX39B SF3A1 TCERG1 BUD31 SNRNP70 PRPF19 LSM5 CWC15 SNW1 SRSF1 SYF2 LSM4 TXNL4A U2AF1 ISY1 PPIL1 SF3B4 U2SURP CD2BP2 AQR SNRPD1 RBM25 PRPF18 ZMAT2 SART1 CRNKL1 SNRNP40 SNRPA CHERP CCDC12 BCAS2 SNRPC CDC40 SNRPF SF3B5 SF3A2 DDX5 SNRPD2 SF3B2 EFTUD2 SF1 LSM8 LSM6 SF3A3 PLRG1 LSM2 SNRPB PPIE
Column: 12915_2020_927_MOESM1_ESM.docx-7-Complex_subunit
Caption: live in symbiosis with other eukaryotes, such as the emblematic Symbiodiniaceae found in corals [**1**]  Additional file 1: Figure S1. Phylogeny of Alveolata. Proteomes from 89 alveolates genomes and transcriptome assemblies from the MMETSP project (https://zenodo.org/record/257026/files/) were used to create orthologous groups using orthofinder v2.2 with the diamond BLAST similarity search. Single ortholog alignments were pruned using PhyloTreePruner v.1.0 (minimum taxa to keep 44 and support value 0.9) and realigned using mafft v7 and filtered with Gblocks v.0.91b (−b5 = a -p = n). Filtered alignments were concatenated using seqCat.pl and a phylogenetic tree was produced under Maximum Likelihood framework using RAxML v8.2.9 with the PROTGAMMALGF model of sequence evolution and 101 bootstraps. Asterics represent support values of 95 and above. A detailed method can be found in Kayal et al. 2018 BMC Evol. Biol. (https://doi.org/10.1186/s12862-018-1142-0). The full tree can be found at http://mmo.sb-roscoff.fr/jbrowseAmoebophrya/. Figure S2. SSU rDNA sequence identity (in percentage, relative to A25 and A120 compared to other species). Figure S3. Distribution of k-mer in A25 and A120 genomes. Figure S4. Classification of repeated elements in 3 Amoebophrya genomes (AT5, A25, and A120) using REPET. The x-axis represents the cumulated number of bases of repeated elements in the genome. Figure S5. Conserved motif of the putative splice leader (SL) in A25 and A120. Figure S6. Alignments of gene encoding the putative spliced leader (SL) gene in A25 and A120. Figure S7. Gene orientation change rate in 3 Amoebophrya genomes. Figure S8. Number of orthologs genes shared by selected taxa. Figure S9. Boxplot of the dN/dS ratios of orthologous genes between A25 and A120, calculated using the model average method (MA). Figure S10. Synteny dot-plot obtained by comparison between Amoebophrya A25 and AT5 genomes. Figure S11. Synteny dot-plot obtained by comparison between Amoebophrya A120 and AT5 genomes. Figure S12. Intron length distribution. Figure S13. GC content distribution. Figure S14. Multiple alignments of U2 snRNAs. Figure S15. Multiple alignments of U4 snRNAs. Figure S16. Multiple alignments of U5 snRNAs. Figure S17. Multiple alignments of U6 snRNAs. Figure S18. Secondary structure of Amoebophrya snRNA. Figure S19. Example of introner elements (IEs) in Amoebophrya. Figure S20. Distribution the direct repeats with size ranging between 3 and 8 nucleotides in A25. Figure S21. Distribution of the direct repeats with size ranging between 3 and 8 nucleotides in A120. Figure S22. Composition of direct repeats in introners elements. The diversity in composition of the three (a, b, c) most abundant of direct repeats in introner elements in A25 (up) and A120 (down). Figure S23. Terminal inverted repeat locations around the splicing sites in A25 and A120. The position of inverted repeats according to the location of the splice sites in A25 and A120. Left, the inve [...]

Paper: PMC7789003
